Paper: PMC4725832 (part 2 of 3)
Source: Rummagene, which extracts columns of genes from supplementary tables. Genes are given as human symbols even where the study used another organism, and not in the table's order.

Column: srep19416-s1.xls-2_3-ensembl
Caption: Supplementary Dataset 1
Genes (1791): GIT2 TRAM2 MCMBP DCX RASSF8 LHFPL2 APAF1 NR2C2 RIF1 PFKFB3 GAB1 VAPA DLG5 CYB5R4 DEPDC1 PBX3 M6PR GNS SCML2 ANKRD13C ACVR2B PGGT1B EFNA5 SMAD4 FNDC3B RPRD1A SPRY3 LRP1B LIN54 TENT5C GTF2H1 EBF3 MTUS2 AGPAT5 EXOC5 TMED5 NANP FAF2 NRAS RBBP4 PHF19 TNFAIP3 CHAF1A ANGPTL1 RAPGEF1 LIMCH1 RAB5B RERE DIRAS2 TTPAL RCAN1 B3GALT2 ZNRF1 NALF2 MTMR2 DNAJC3 MAP2 UTY CCNT2 PPP2R5C KSR2 ZNF148 ICE1 SYNCRIP RFX7 FZD5 OXR1 SPART GMNC BDNF NAV1 PELI2 TET2 PTPDC1 FMNL3 IPO8 SINHCAF CX3CL1 PLCXD3 ILDR2 ONECUT2 ASPH ARL5B PCDHA2 PDIA3 TLK1 DOK6 TPM3 RNF141 PGBD5 ZNF518B PCYT1B DNAJC27 BNC2 CECR2 FGF9 SLC30A3 MCC SGK1 JAK1 ISM1 KIF1B SLC20A2 ARMC8 CTDSPL SCN4B ARSB CUL3 PDE10A SAR1A ZKSCAN1 CCDC50 KBTBD4 MAP3K20 NAB1 IRS1 SMARCA2 AGPAT4 FGD1 NAALADL2 STMN2 PIK3R3 MAPRE1 ZBTB4 SLC46A3 ARHGEF10 ZMYND11 VANGL1 PCDHA12 PTGFRN VTI1A TMEM127 ZBTB44 GLTP WDR26 NME4 COPS2 PRDM10 DLGAP2 XPO5 CHD6 SOCS4 TCF12 HNRNPU ST3GAL1 IGF2BP3 SMOC2 BIRC6 SMAD2 FJX1 EIF5 GIGYF1 EPB41 MAF UBE3A DPP10 PPP2R3A MARCHF1 OPCML PSME3 RLIM TMEM255A CADM2 ACVR2A FAM3C TSC22D2 SPIN1 FGF2 ANXA7 DMXL1 STK35 UBE2G2 SMIM13 JOSD1 MIA3 ADARB2 GATAD2B PDE5A LPP RORA AXIN2 CDC7 RIT1 SUB1 ELK4 PRICKLE2 STX17 RNF38 PKHD1 AMOT SLC22A23 LAMP2 CPEB2 ZRANB1 ADAMTS15 SPCS2 HABP4 REST CUL4B DEDD FLRT1 CUL4A MIDEAS EPHA7 CD109 CSNK1D MBD2 SATB2 NAPEPLD PWWP3B CNOT12 GPBP1 FBXO45 PRKACB TSHZ2 CERS6 ACSL4 SH3GLB1 TBC1D30 ERC1 ABCB10 MTMR9 CEP85L PTK2B SLF2 AKTIP ESRP2 MAFG WAPL EGLN3 PPARD CEP68 GAREM1 STX6 EREG ACTR1A CPPED1 SLC33A1 EPC2 CAPRIN1 B4GAT1 MRE11 USF3 KCTD20 SYT7 KRT81 TBX3 FGF12 EMSY JCAD VPS36 SAMD4A PEG10 ZNRF2 UBXN2B NSD2 TNRC6B MRPS25 RBM25 PURG MDM4 ELOVL4 TMEM123 FKBP5 ZFHX3 WDFY1 ACVR1B ATP1B4 VASH1 KANK1 JPT1 NDRG4 SLTM CDC37L1 GM2A BBX IL6R SRGAP3 IL1R1 ERBB3 PDE4A HEG1 ITGA6 GPT2 STMP1 DENND11 WWC2 SLC12A6 NR4A3 PLEKHA1 USP42 TACC1 FGD4 RALBP1 LRRTM3 UBE2W TNRC18 MYO10 SHCBP1 U2SURP DIO2 HBP1 TMEM181 ACVR1C PI15 DCUN1D3 FMN1 BCR ZNRF3 DUSP8 TRAF3 NFIX KIAA0513 ANK3 SPNS1 PKIA ZCCHC24 RTF1 RABIF SLAIN2 MGLL ASAP1 HSF5 ANKIB1 SPRY1 CRISPLD1 ZBTB8A USP46 SLC8A1 KDM7A USP32 LSAMP LRP8 KCNT2 MIDN CACUL1 LCOR CACNA1C ITPRIPL2 ATOH8 CIC SRSF12 PLAGL2 MIB1 C6orf120 C2CD2 GRIK3 DENND1B DCBLD2 ZNF275 DDHD1 PARVA GPD2 RHO CROT GID4 CCND2 HAPLN1 TPPP KCNA1 TRIM36 EFNB2 AGAP2 TMEM167B ANKFY1 AKAP5 CENPO CALD1 SLC4A4 WNT1 CYP26B1 SAMD12 ZEB2 FGF5 AFF2 ABCG4 NUAK1 F3 TANC1 TBC1D17 TGFBR2 MAP3K21 PPP1R21 SZRD1 KBTBD8 PANK3 YTHDC1 PTP4A2 VLDLR PHAF1 SEPTIN3 PRDM15 LRRC20 STK39 MLLT10 CNNM4 ZNF704 BICD2 SCN2A PPP1R15B TFRC TAL1 FXR1 ITGB8 WEE1 CSRNP3 FBXW2 PAK5 UCP3 TNKS2 B3GALNT2 TRIM44 VAMP4 PRPF40A TVP23C APPBP2 SLC9A2 TRIM3 MARK1 CDH6 IRGQ PDGFRB CRAMP1 KPNA1 NAA15 CCNY ADAM12 LRIG1 OTULINL TCF4 PHF6 ERO1B DLX1 KLHL15 FBXO30 SYT14 CSNK2A1 DGKG ELF2 ALG13 PCDHA9 SS18L1 KLHL42 TMEM64 CPLX2 TMEM178B TMEM236 RIMBP2 PTHLH SH3PXD2A ZNF367 HHEX NEUROG2 HTRA2 DYRK2 ZNF25 SP8 CREB1 CSRNP2 BAZ2A ELAVL3 PAFAH2 TAPT1 SLC26A4 LRP4 ERICH3 PLPPR5 MACF1 NDFIP1 BEND3 PAIP2 TFAP2A TWF1 INSIG1 MIER2 CDK19 C1orf21 PKN2 VHL REPS2 USP47 STRN AFF3 SP1 NHLRC3 MBTD1 A1CF RAB1A SH2D5 PDGFRA GK5 FREM2 KDM6B SLC35A3 YIPF6 CENPP ZYG11B TMEM135 CTTNBP2NL RAB8B TRPS1 KAT2B FBXO8 INSR SORL1 DIP2C MLXIP ADAMTSL1 GTPBP1 TENM1 WIPF1 LMO3 RSBN1 PTPN3 RETREG2 SLC2A13 COL19A1 PLXNA2 DVL3 RPRD2 PTPRJ MEX3A INPP5A USP37 MSMO1 EPHA4 SEPTIN11 FBXL5 NLGN1 SPAST PLXNC1 ZMYM2 SIK1 RGL1 UBE2G1 H3-3A SRPK2 EIF4EBP2 ATP6V1A RAB6B EVI5 FBXO41 MGAT3 SLC4A7 NR2F2 JADE1 EFNB3 ISM2 IRF9 ZBTB6 CDKL2 ULK2 IGF2BP1 ARHGEF18 SPTY2D1 DBT TMED7 IHH SOCS6 CEP57 ZBTB7A THSD4 RAB3GAP1 LMO4 SEMA4B HAS3 ASF1A PHLPP2 AQP4 JMJD1C BCL11A FAT3 S1PR1 PGM2L1 TANC2 TXLNG MAP3K13 ATP11A SENP6 UBL3 RAP2C OSTM1 AKAP13 RAB14 ERG GSPT1 FUT9 SLC43A1 SLC23A2 DDAH1 FAIM2 LTN1 BCL9L THSD7A SMURF1 TBC1D9 SYT10 RB1 YPEL1 AHR GALNT13 SPATA13 ATP8A1 UBR5 C2orf68 NOS1AP LTBP1 ANO1 DHX15 TLE4 PAFAH1B2 RPGRIP1L ZBTB9 PHTF2 ZSCAN25 MRPL17 CREBZF SLC1A2 XRRA1 KIF3B NANOS1 SRSF2 EML4 EPS15 HAS2 BECN1 LIMD2 MARK4 TIMM17A BNIP2 SH3BP5 MBTPS2 PLA2G6 RORC RRAGD SSH2 SERP1 KCNMA1 UBE2QL1 PSEN1 CMTM4 RICTOR DCAF7 FOXF1 ST8SIA3 CHD9 GXYLT1 CHMP3 HPS5 MAP3K1 POU2F2 CALN1 NEURL1B RPS6KA2 FNBP1 FNDC3A SBNO1 MAP3K3 SPTSSA PPP2R2A SELENOT RMND5A ZFP91 SP3 ARPP19 AGO1 MYO1C ZNF362 EPB41L1 TPD52 SLC49A4 PRKCA ZBTB18 STRN3 GSK3B MTMR3 CPT2 MEST IL6ST LPL BAMBI CYRIA ACBD5 PPP3R1 POU6F1 HTT DICER1 ABHD2 ATG7 DENND5B PLAG1 KLHL5 PRRG4 ITGA4 ATXN7L3 PAPOLG NPAT HIPK1 PLXNA4 TGFBR1 SSX2IP NDFIP2 TOB2 DNAJB1 ATG14 PDGFB DIS3 ARHGAP26 FAM13A CYBRD1 ARHGEF7 PITPNM2 BRWD3 PCDHA6 NAV2 SNX16 ACTC1 CASP7 NRP1 TP53INP1 EIF4G2 ZNF566 TMEM167A NACC2 LPGAT1 NR3C1 EMP2 APBB2 CREB5 AMER2 ARHGEF2 GATAD2A LUZP1 PLCB1 FOXP1 ANKRD50 MCTS1 UBIAD1 PCDHA4 EID1 RIMKLA IGSF11 SIX3 DUSP2 TMX3 NR4A2 NFAT5 NR3C2 KIAA1671 MAP3K5 EGLN1 RPS6KA3 NKX2-2 ZC3H6 CALML4 RUNX3 CYB561D1 SNIP1 HAPSTR1 NCOA3 SLC30A7 PCDHA5 CDK12 CDC40 MTMR1 RUBCN EGR3 SPOPL CNTNAP2 HNRNPF SLC35D1 SLITRK4 BNIP3L ARHGAP31 PPP2R2C DIPK2A SCAF11 CDC23 COL4A1 ZNF280C MARCHF5 LYST ELL2 EXPH5 STYX NOVA1 CLTC SLC39A10 TMCC3 ZEB1 IDE PTBP3 PIK3R1 PCDH17 RUNX1T1 KIF26B TFEC GOSR1 FURIN ETV1 ARL6IP5 COMMD2 RAPGEF2 PCGF5 ANKRD13A NDN GRIA4 HMCN1 PLEKHG1 REEP3 FOXK2 TRIB2 ATP2B2 TPCN1 RAPGEFL1 CELSR2 ST8SIA2 ZSWIM6 ZNF654 IER5L SLC36A1 SMOC1 VAPB RAB12 GPCPD1 SEC22A BICRAL POU2F1 RHOBTB1 EPHA5 ZNF236 CNGB3 PTGIS SLC25A12 TRIM37 GABBR2 DLGAP1 AAK1 DNAJA2 SH3BGRL2 TUB E2F1 CCDC6 RANBP2 UBE2R2 NPR3 IRF1 SNX13 JMY TBC1D15 ADRB1 RBMS1 TSC22D3 KMT5A GJC1 CMPK1 ETV5 ZBTB41 SEMA7A APCDD1 KPNA3 TCF7L1 UBE2J1 PFN2 CLCN4 TTC9 GLIS3 ADD1 MID2 HOXC8 MMP16 KY GLUD1 CEP97 ALCAM F2R DIP2A MEF2D TRIM33 PITPNA BTBD10 KCMF1 PARD6B NF1 RBSN OCRL VGLL4 ANTXR2 DCLK1 PTGR3 NMT1 IPPK MYBL1 SIPA1L3 S100PBP STAM2 SERINC5 TIAM1 MBNL2 LHX6 PPARGC1B ARHGEF9 ZFP36L1 SYNE1 MATN2 SUSD6 HUWE1 SCAI HEPACAM SESN2 OTULIN ZNF24 CASP3 EIF4B MCL1 AMPD3 SLC5A3 IQSEC2 ZNF512B BTBD3 STXBP5L SPRED1 RASL12 KMT2D FSTL4 MTMR12 PAPPA CACNA1E ANKRD33B FZD7 SLMAP PURB SATB1 STAG2 HOOK3 FGD6 GNAI3 DKK1 CAB39 CADM1 UNKL LYPD6 RTKN2 SSR1 ADGRL1 PHF13 KMT2C SFXN5 MON2 MIMS2 MAPK6 HYCC2 DOCK4 ETNK1 TADA2B FRS2 PHACTR2 PAPOLB C3orf70 RAPGEF5 C2orf69 IPO7 USP13 NABP1 SGMS2 PLP1 DENND10 GOLT1B RASSF3 TMEM131L SOX6 TMTC4 AP2B1 ARHGEF12 ORC4 NEXMIF NSD1 ATRN PCDHA10 BTBD7 RUFY2 HNRNPA2B1 FNBP1L ZFYVE16 TMTC3 DESI1 RASGEF1A AJUBA WNK1 BTG3 RNF167 ANKRD52 SFMBT2 UBN2 WAC ZBTB43 RETREG3 MYCN DNAJC21 MSL1 FHIP2A KLF11 ZNF532 ZNF652 MTNAP1 NHSL3 PLEKHA8 RAP1GAP2 ABI2 YES1 PHF21A TSPAN9 SUCO YAF2 SMPD3 ZFYVE26 OTUD1 MID1 KLHL20 FOXN2 ZNF609 SYAP1 SOS1 SDC3 ELAVL1 TMEM33 PRRG1 FAM131B DCUN1D5 NCOA2 CHFR NHSL1 CAMK2G SASH1 FCHSD2 RAB10 HMGB3 TSHZ3 SKI CDC25A PRRC2C MED12L GNPDA2 PAIP2B MTMR10 ANKRD12 PCDHAC2 MYO5B CREBRF ALX4 ROBO1 KPNA2 ARHGAP5 ZDHHC21 CFL2 ATXN1 IL17RD ABTB3 LCLAT1 CDKN1A ASB7 SIRT1 PIKFYVE NEUROD4 LRRC58 BHLHE22 CYLD CDV3 SLC25A36 ZCCHC14 ADAM9 PPIC KIAA1755 NBEA STK38L MBNL1 SAR1B RIMKLB SGCD B3GNT5 BPNT2 KLF6 PTPN11 PCGF3 FOXO3 RAB22A SNX27 WDR37 ABHD5 CPEB3 PTGS1 SLC71A2 DTWD2 ELK3 NUDT10 CLCC1 MIER1 ATG2B TBL1X CPEB4 EPM2AIP1 LGALS8 CRY2 LRRC55 SSH1 CNOT2 NXT2 LIMD1 USP53 RBMS2 WDR1 MAPK1IP1L CBFA2T3 ZDHHC9 LRP1 ZNF385A B4GALT6 TM9SF3 BACH1 SOX9 ADGRA2 YWHAZ MOSMO BCL2L2 E2F3 N4BP2L1 BMPR2 GREM2 ISL1 NAA50 DENND6A INO80 CCDC71L BCORL1 EBF2 RBL1 SPRY4 GPC6 ULK1 NRSN1 E2F2 INA RSKR VCL RAB11FIP1 ATAD2 CCND1 EFCAB14 CCDC25 CPD HOXD13 ENTPD4 NCOA1 GSE1 ARL4A CEP55 LRCH1 USP6 CD69 SLC30A1 TNRC6A FOXA1 RARB SOCS1 MMP24 PRUNE2 ZDHHC3 ARHGAP20 FRAS1 AGFG2 BAHD1 FAM199X UBTF DPP3 MAPRE2 RACGAP1 KLF13 KLHL3 TCF7L2 TOX3 AKAP11 GOT2 DDX46 SLC41A1 SNRK NTN4 HS3ST5 TP53INP2 HS3ST3B1 POLR3G ARL1 PHIP BRD10 CAMKV NXPE3 SNX29 CHD5 JAZF1 NFIB CHD2 SOX11 WASF3 HSPA8 USP24 SPAG9 CBFA2T2 SACS PTPRD FBXO28 PRDM16 EPG5 CLCN5 SEL1L3 PPP6R2 SUFU DOK4 GCC2 NUFIP2 BCAT1 RAB11FIP5 SNAP25 DYRK1A NOTCH2 SULF1 BTLA NETO1 PLPP6 EIF2S1 HELZ ANKRD44 PHF1 AKT3 SLC24A4 SFMBT1 AKT2 UNK COL5A1 AFF1 DPYSL2 EEIG1 PAX6 DGKE PPARA SERTAD2 INSIG2 OTUD3 MYO1D ERLIN1 NOL4L RAD23B INO80D PGAP1 SMAD6 TGFA CHD7 PIP4K2C ZRANB2 HIF1A CCSER2 GALNT10 HIPK3 NEK9 HP1BP3 TNS3 NPTX1 SRRM4 NOL4 ZNF507 MIER3 LIF TMEM151B SETD7 ARNT2 TULP4 SMARCE1 IGF1 DPF1 CA5B TIMP2 FGF7 SLC16A14 ZNF697 NKTR CCNJ ZNF862 ZFPM2 TET1 DNAL1 ACAP2 ADAM17 RNF214 KHDC4 TIA1 PLEKHO2 CDC73 ELAVL2 ZDHHC15 HNRNPA3 CREB3L2 METTL8 BAZ1A PDLIM5 CACNB3 FEM1C ABCA1 HMBOX1 TRIM66 MPDZ RAB33B FRMD4A MED13 PEAK1 CLASP1 DCP2 VEZF1 MYLIP BCL7B PHC3 MFAP3L PRR14L PCBP2 UHMK1 ILF3 RNF19A KMT5B THBD NFATC3 NPAS3 GFPT1 PHF20L1 ZFHX4 PANX2 PDIK1L SIRPA TMOD3 CSMD1 NTN1 PRTG WIPF2 TAF4B ZNF396 RAPH1 ATP1A2 TAOK1 ASH1L BCL11B SALL1 ATP2A2 TNRC6C RELL1 RALGAPB MRTFB COL1A1 OTP KAT6B EAF1 FZD4 RIMS2 TENM4 KDM2A MAPK1 RNF157 MMP2 MAP3K9 TYW5 GRAMD1A POU3F2 KNOP1 DLG2 ARK2C MAPK4 PCDHA8 HDGF ZBTB34 DCAF5 CUL5 COL5A3 ZIC1 STRIP2 RC3H1 RIPOR2 FAT4 XPO4 UNC13B UBE2K EIF5A2 SGTB TMEM168 N4BP2 EPN2 SAMTOR SRGAP1 AKAP12 USP12 RPS6KA6 FOXO1 AGPAT3 TRIOBP SDK1 RAP1B XYLT1 ZDHHC1 IPO5 GNA13 SCD5 PNRC1 RUNX1 ITPR1 NPAS2 AMER1 STAMBP XIAP ZC3H7B UBE3C PRDM12 NEMP1 LGALSL INTS6 LARP4 SEMA4G HS2ST1 KMT2A PLEKHM1 PLAA AKAP19 FAM216B KIAA1549 HECA TET3 ZMAT3 ZNF282 FRMD6 TMCC1 PAQR3 HCN4 USP2 LRP2 STEAP2 DCAF10 ATF7 SOWAHC USP34 TTC39C COL4A3 EIF4E3 EFNB1 RABGAP1 RBM39 NR2C1 KCTD5 EPB41L5 HMGXB4 IGLON5 AGFG1 DPYSL3 CGN CAMKK1 WNK3 ZBTB21 BCLAF3 ESR1 ZNF217 TOPORS MYT1L ZBTB47 CLSTN1 RBMS3 DAB2 CDON LRRFIP1 UBE2H SV2B SENP5 SMAD5 NAP1L1 RGMB SH3D19 CHIC1 AEBP2 RAB35 TEAD1 SLC48A1 IKZF4 CARF NGDN MECP2 CEP128 SH3TC2 PCDHA11 NRARP SIKE1 MOCS1 AFF4 LRP6 FBN2 PTBP1 POPDC1 SOX4 UBE2Z NKX3-2 ATXN7L1 CNOT10 TSHZ1 CTNNBIP1 USP28 BCL7A KDM6A CAMK2N2 FOXL2 PHACTR4 VCPIP1 MTURN ANKH SLC6A9 PRR16 OSBPL6 NEUROD2 FOXJ2 MKNK2 COL5A2 MORF4L2 ELMOD2 KPNA4 PNISR CCDC152 MAP3K14 IPMK PCDHA13 CDADC1 PHAX SYT1 STAT3 ZNF618 MKLN1 TMEM245 MTF1 MIPOL1 RYBP OSMR TRAPPC10 ADAMTS5 CNR1 SLC39A9 SNX4 USP3 CBX7 RBL2 PYGO2 DDX3X ARVCF PDS5A DRD1 G2E3 NFIA LASP1 SYDE2 USP7 FAM168B PLXNA1 SLN LRATD1 RUFY3 EEA1 DCAF12 SELENON UBXN2A CALM1 ADIPOR2 FOXP2 LARP4B ABL2 HDAC4 FOXJ3 KLHL28 SIAH3 CELF2 ARID3B ESRRG PTEN KLF3 UQCC1 HMGA2 NHS UBFD1 AP3M1 FAM107B RBM24 CTDSPL2 HLF FBXL3 BAZ2B MPPED2 DSTYK USP31 MPZL1 FLT1 FAM117B MAP3K2 PRKAA2 SLC25A22 MXD1 PCDH19 ABRAXAS2 TRIQK FAM222A CDK6 ARK2N RPRD1B DDX5 EGR4 WIPF3 RAP1GDS1 SESTD1 JARID2 DSC3 PGP CCDC117 CENPQ ZDHHC2 PPM1E SHISAL1 ATXN7 TRIM2 NCEH1 TMOD2 XRN1 DNAJC16 FZD3 ADCYAP1 CAPN15 STK11 IRF2BP2 OGT LRRC8C ICMT ADAMTS19 EN2 PIGA SAMD8 PCDHA1 PCMTD1 SEMA5A YPEL2 IQSEC1 PDK3 KLF12 LDLRAP1 PXYLP1 MINAR1 FOXN3 CAMTA1 ERI1 MINK1 PGM3 ADCY6 GDF11 MBNL3 SHC3 RNF6 DDX18 EYA3 EFHD2 FNIP1 ATXN1L REEP1 CNOT6L UBE2Q1 ARL4C TRHDE HECTD2 PURA DTX4 VASH2 SLC10A7 PTP4A1 PPP1R9A LIN9 SPRYD7 CDKN1B SPARC ARID4B MAP7 TRAPPC14 RAD51D PRKCE TEAD3 THRB ESCO2 DNAJB12 ARID4A HCFC2 ELOA SHANK2 PKNOX1 CLIP4 MIEF1 YOD1 PDE4D PPP6R3 CDK13 FUT4 GPR137B SLC24A2 FBXW7 MED13L RCOR1 BRMS1L PCDHA7 NEGR1 FAT2 PCDHAC1 CCSAP CSNK1G1 KCNJ2 MAP4K4 NCKAP5 WASL NRK ENAH STARD13 FRMD4B KIAA0825 CRACD SCRT2 BMP2 KCNK10 ARRB1 DCAF8 FCHO2 GTPBP2 PPARGC1A RBM20 TRA2B PHF14 TAF4 PRDM2 BCL2L11 SNN GBA2 FBN1 UBASH3B MTCP1 NEDD4L RBM33 SLC31A1 LENG8 VPS13C CCNG2 BACE1 GPR158 PPM1A C9orf40 TNPO1 ZC3H12C LDLRAD3 CD2AP KAT6A PRRX1 ARHGAP30 ARHGAP35 TNFAIP1 ERLIN2 TRAF6 TNPO3 DEF8 SYT4 USF1 MTSS2 BEND4 SCAMP5 DNAJB11 THRA NLK DNAAF9 DPYSL5 PCDHA3 UNC5B ZNF521 VEGFA RNF4 HIPK2 IGFBP5 TMTC1 SKP1 EGR2 NEDD4 UNC5C QKI SLC40A1 STXBP5 REV3L

Column: srep19416-s1.xls-2_3-label; srep19416-s1.xls-2_3-Matching_Attribute; srep19416-s1.xls-2_3-name
Caption: Supplementary Dataset 1
Genes (1816): CDK6 SNX13 DCUN1D5 TPD52 CAB39 FCHO2 TM9SF3 RAB3GAP1 CRISPLD1 RALGAPB SESTD1 TET3 PNISR HTRA2 TACC1 PARVA CIC CHD9 BCLAF3 MED13L CCDC6 CCNT2 WASF3 PPP2R5C WNK1 PDGFB CADM2 FGF7 ABCB10 MAP3K2 VGLL4 CCSAP PCDHA5 SEL1L3 NFAT5 ST3GAL1 SATB2 COMMD2 PLEKHA1 MYLIP ACAP2 ARHGAP31 SOCS4 HNRNPA3 ZNF654 STRIP2 FGD1 ARHGEF10 SLC2A13 TCF4 PRDM15 ZFP36L1 UBE2QL1 FBN1 DVL3 OPCML RLIM CDKL2 PTK2B ETNK1 KLHL15 FGF5 SLC31A1 ZEB2 BTBD10 ZC3H12C CUL3 MAP3K13 ALX4 ARK2N PHF13 CALML4 USF1 UBXN2B QKI CACNA1E SYT14 FNDC3B CAMKK1 WAC RIPOR2 TMED7 KLHL20 CHD6 NUFIP2 PELI2 DCAF5 LRIG1 TNRC18 NTN4 TEAD1 C2orf69 ARL4C SORL1 RASSF3 INSIG2 UHMK1 DRD1 USP31 BICRAL NR4A3 DNAJB11 IPO8 WIPF3 EPC2 PCMTD1 PGAP1 RBL2 CYBRD1 UBE3C XPO5 STAT3 RAD51D SIAH3 RAPGEFL1 MTF1 HS3ST3B1 SLC12A6 KDM6B PPP1R15B ZNF609 ASPH PARD6B PPP2R3A PANK3 TNRC6C SAMD4A NHS FBXO8 KDM6A FNIP1 C9orf40 PXYLP1 ZNF280B SLC25A22 TRAM2 ARHGAP5 SLAIN2 ANKRD12 TOX3 IHH ZDHHC21 ZNF148 EIF5 PTP4A2 RAB22A SGK1 SLC25A36 NEUROG2 MYT1L RNF19A ITGB8 PGM3 RELL1 IQSEC1 ATXN1L CREB1 RANBP2 TIMP2 XYLT1 PLXNA4 GIGYF1 FNBP1 ZNF282 EPHA4 YIPF6 FAT2 BCL11B FGF2 MFAP3L EBF2 MAFG ELL2 SRRM4 ATP1A2 NHLRC3 PRKAA2 DIRAS2 GATAD2B KY GBA2 FNBP1L STK38L DLX1 SCML2 KRT81 TMEM181 STX6 CDK13 DOCK4 SPOPL LRP8 TMEM245 PHAX ALG13 TCF7L2 MARK1 USP34 CYRIA LSM14A TBL1X PDGFRA LPGAT1 KCTD20 PHF6 RAB10 ATG2B SPATA13 GRAMD1A TGFBR2 PDGFRB MRTFB GLUD1 KCNT2 SNTB2 USP12 ATXN7L1 STMN2 ADD1 PGBD5 VASH1 FZD5 DDAH1 IPO7 MTMR3 ELOVL4 NAA50 FAF2 EEIG1 SMARCA2 ZNF24 PCDHAC2 IPO5 IGLON5 UTY TIA1 UBR5 MED13 SYAP1 UNC5C KDM2A PHACTR4 CLCN4 EPB41L1 REEP3 FAM13A PRTG LTN1 PCDHA7 GOLT1B GPBP1 PCDHA1 MYBL1 ST8SIA2 RBMS2 NEXMIF PIGA HELZ PIK3R1 PAFAH2 KLHL42 KLF6 KNOP1 NEMP1 UBXN2A UNC13B PTEN ARHGEF18 PHTF2 KLF11 SLC40A1 MRPL17 CAPN15 VEGFA ZBTB7A ZFPM2 THRA UBL3 ZNF618 NABP1 MKNK2 GDF11 RPS6KA6 ELF2 CPEB4 RIMKLB DNAJC21 ZBTB21 CNOT12 UNK BNIP2 ZNF217 TTPAL HYCC2 ACTC1 UQCC1 KIAA0513 NOS1AP MLLT10 NR3C2 PCDHA3 SRCIN1 SFXN5 TAF4B DLGAP2 MATN2 USP28 FOXJ2 CELSR2 RRAGD EGLN1 CPPED1 ADCY6 EGR4 CRACD EIF2S1 CCDC50 GCC2 TMEM151B TMTC4 SLC24A2 BAZ2A DCUN1D3 EPS15 ANXA7 ZNF532 ACVR1B ZC3H6 DDX3X MAP3K14 FAM107B CDC40 FAM168B CDC23 PDK3 MDM4 SYT7 NRSN1 GPR158 DBT TRIM66 TMEM168 HUWE1 NAPEPLD BPTF STK35 EPHA7 MMP24 NOTCH2 DIP2C GM2A RNF167 ANGPTL1 PPARGC1A FUT9 NSD1 ACSL4 RUFY2 GAB1 MCL1 TRIM33 XRRA1 SLC48A1 GNA13 USP53 PDIA3 BCL7A PLAA GPCPD1 INO80 RBM33 NHSL1 CPD ANK3 TRIB2 CMPK1 PRR16 STXBP5L USP3 EPB41 UBE2K NEDD4L PDLIM5 CACUL1 EGLN3 SPRYD7 ZBTB34 SATB1 PHC3 MBTD1 FZD4 TGFA ZNRF2 SOCS1 RUNX1T1 EPG5 CBFA2T3 GRIA4 NRARP PIKFYVE GOT2 PHLPP2 CUL5 JMJD1C LDLRAD3 VPS36 VCL SRGAP2 EAF1 SUB1 ULK1 XIAP INSR KAT2B ETV1 LRRTM3 PCDHA13 IER5L UBE2Q1 PDS5A PTPRD SGCD RBM8A ERO1B GIT2 POPDC1 GREM2 FUT4 KIF1B RAPGEF5 H3-3A ZNF367 WIPF2 DEDD RAB35 TRA2B SYT4 MTMR1 AP3M1 PTBP3 TMEM167A ATG14 FOXP2 HMGB3 SPIN1 PKNOX1 AGPAT5 STK11 HNRNPA2B1 MLLT6 G2E3 PCDHA4 MTCP1 SOS1 PLPP6 OCRL FLRT1 ISM1 IRF9 SLC25A12 ARPP19 GAN TMCC1 SOCS6 BNIP3L ARHGEF7 RAB5B TSC22D2 NFIX KCNA1 PAFAH1B2 TMEM127 ZNF518A HAPLN1 KAT6B DKK1 CDK19 PPM1A HHEX ST8SIA3 HOXC8 PTPRJ ELAVL1 DPYSL3 FGF12 POU2F2 PCBP2 EGR3 SPAST RC3H1 JAZF1 THRB TMOD3 EMSY ANKFY1 ATF7 BCL7B LAMP2 LRP2 OTUD3 DOK4 SYT1 ANKRD50 INA USP37 CENPP BCL11A PCDHA8 CD2AP SSX2IP NALF2 COL19A1 PI15 AKAP5 HMGXB4 TET2 FBXW2 CAMTA1 CYB561D1 ZC3H7B RORC TTC9 PRDM2 DDX18 TRIM3 TRIQK HMBOX1 RNF214 CSNK1D ZBTB4 NPR3 DPYSL5 SS18L1 PPP4R3B BPNT2 SYDE2 TP53INP2 TUSC2 RABGAP1 GXYLT1 IGSF11 RPRD1B MGAT3 ELK4 ZNF704 PCGF5 LRRFIP1 PDE5A FBXO45 ITPR1 CLCN5 INSIG1 ZNRF1 DCAF12 NANOS1 LYSMD3 NME4 PCYT1B UNC5B WDR26 ATOH8 ZNF507 FJX1 STARD13 ARNT2 KBTBD4 RIMS2 PCDHA10 YTHDC1 KCNMA1 RGMB PEG10 HCFC2 SAR1B KCTD5 ATP6V1A ESR1 ZNF566 ITGA6 SNX4 RAPH1 FOXL2 SAR1A ZNF385A SIRT1 SMURF1 KAT6A ZBTB9 FMN1 AMOT SLC39A9 STAM2 HIPK3 DIS3 MTMR9 ZYG11B BEND3 SLC41A1 EREG CDH6 SHANK2 PLXNC1 FRS2 USP47 PDE4D TRHDE NF1 GALNT10 EPB41L5 ZBTB8A DYRK1A KIAA0825 STMP1 BTG3 DYRK2 SNIP1 MIPOL1 ERLIN1 FAM222A NUDT10 SLC30A1 INO80D ORC4 SOX6 SNX16 CRAMP1 NKX2-2 SLC26A4 SHISAL1 MAP3K20 FRMD6 FAT4 CNOT6L SMOC2 B3GALNT2 YOD1 DNAJC27 CHAF1A TNRC6A ANKRD44 FAM131B AMER1 BCORL1 LRRC55 FNDC3A NXT2 LIF DAB2 LIMD1 TULP4 POU3F2 KSR2 CADM1 TGFBR1 MAPRE1 SCN4B CSMD1 B3GNT5 UBASH3B ACTR1A PTGFRN GPT2 JARID2 ZRANB2 ARHGEF9 ACVR2B PITPNA SMOC1 GAREM1 NR2F2 LIMD2 EML4 PRRX1 CSRNP3 MED12L CDKN1A SDC3 VEZF1 SCAI CEP85L PURG SLC22A23 LRRC20 RIF1 ENTPD4 IL6R TMEM135 CPEB3 SOX9 PRDM16 EPHA5 BTLA ZEB1 CEP68 CYB5R4 LCLAT1 SLC8A1 SLC36A1 SSH2 ADAM9 LRP1B LDLRAP1 GTPBP1 CNR1 NPAT MAP4K4 ABCA1 REEP1 MICAL3 GPR137B RPRD2 AKAP12 SH3PXD2A ADARB2 TET1 BAHD1 LASP1 DENND1B SH3GLB1 WNK3 SZRD1 OTUD1 ZNF280C ARID3B RASSF8 SELENON ILF3 CREBRF SEMA7A NCOA3 LCOR DIP2A COL5A3 SSR1 KMT5B PURB MTMR10 CLSTN1 TNKS2 IDE ICE1 NFATC3 TMEM167B PPP2R2C RCAN1 LIMCH1 ZKSCAN1 MPDZ KCNK10 HCN4 FBXL3 CALD1 NETO1 UNKL ROBO1 PIK3R3 RBM25 FXR1 DENND6A USP7 FOXN2 GNPDA2 TBC1D15 ZDHHC2 SPAG9 GSE1 GLIS3 HP1BP3 RUNX1 SACS HABP4 WEE1 ZFYVE26 STAMBP AGFG1 MTMR12 NDRG4 FBXO30 UBE2G1 RALBP1 RYBP MAP7 STK39 UBN2 F2R OXR1 U2SURP SOX11 BAMBI SKI ESRRG MAF SLC23A2 ZDHHC1 ARSB FAM216B RASL12 ARRB1 VTI1A RFX7 ABRAXAS2 CREB3L2 SMARCE1 LHFPL2 DCAF10 BHLHE22 PRDM10 MAPRE2 AKAP19 ZNF25 CDV3 CTDSPL2 CAMK2N2 WAPL TPPP ZFP91 RAP1GAP2 GID4 SNRK BCL9L CELF2 SUCO SCD5 MIER2 SLITRK4 LYPD6 IL6ST ZNF275 CEP128 TFEC KIF26B SIRPA IPMK CACNB3 STRN GK5 NANP ADAMTS5 PURA CENPQ TMX3 ERBB3 RPGRIP1L SGMS2 PRRC2C SP8 SLF2 DICER1 RBM24 TYW5 MTUS2 FAIM2 PEAK1 NUAK1 DLGAP1 SASH1 PLEKHM1 CX3CL1 RSBN1 RASGEF1A SLC6A9 ACVR2A SH3BP5 NKX3-2 IGF2BP3 ATRN MARCHF1 DLG2 CALN1 ZDHHC15 EFNB2 CAMKV STEAP2 FGF9 BCL2L11 VHL TOB2 RPS6KA3 ZNF862 IL1R1 CSRNP2 LENG8 DTWD2 NRAS A1CF SOX4 TMEM64 ANO1 RAPGEF1 RIT1 AKT3 ATP8A1 SRGAP3 ZBTB43 TRAF6 TPM3 TMTC1 SDK1 USP24 MTSS2 BACH1 CHD2 FLT1 NLK EBF3 TAPT1 SIPA1L3 CCND2 RETREG2 CGN AFF1 KLHL28 CECR2 NR4A2 C6orf120 ANKRD13C TSHZ1 MIMS2 CLCC1 ISM2 FOXA1 HNRNPF PHF21A TFRC CLTC SMAD5 ZBTB44 SOWAHC RAB11FIP1 RPRD1A PRR14L BTBD3 ANKRD33B SH2D5 MIDN CYP26B1 UBTF KCNJ2 ARVCF CROT NRK KIAA1755 ADCYAP1 ZDHHC9 HNRNPU RBSN DLG5 N4BP2L1 GNS FRMD4A PTP4A1 NOL4L MPZL1 SLC10A7 CEP57 EFCAB14 DCAF8 TLK1 STXBP5 EN2 NOL4 BCR NR2C1 PCDHA2 EVI5 LYST CSNK2A1 BRWD3 N4BP2 PKHD1 KPNA1 E2F2 PIP4K2C IQSEC2 SLC35A3 NR2C2 SYT10 SLC5A3 THBD SAMD12 FKBP5 TNFAIP3 YWHAZ NXPE3 CTTNBP2NL E2F3 GPC6 ARHGAP42 TSPAN9 RUBCN WDR37 DNAJA2 ZBTB41 MID2 CBFA2T2 HDGF BIRC6 ASB7 GSPT1 CUL4A TAL1 YES1 FOXO3 MAP3K1 FBXL5 LARP4 SERINC5 RAB8B ANKIB1 RAD23B WDFY1 MACF1 KBTBD8 NLGN1 TMEM236 AMPD3 SEC22A ZMYM2 RIMKLA SPRY3 AFF4 RAP1GDS1 SNX29 PSEN1 CEP97 ANKRD13A FOXF1 CTNNBIP1 RNF103-CHMP3 DPP10 DTX4 SNN MAP3K5 ZMYND11 FZD7 GLTP MBNL1 ASH1L TNFAIP1 COL5A1 RORA TRIM37 ULK2 SLC49A4 RNF38 ATP11A ERLIN2 BRD10 TRIOBP SMAD6 FOXK2 KLF13 DGKE APCDD1 BRMS1L LIN9 TRIM2 CEP55 SERTAD2 ATXN1 GTPBP2 CA5B RTKN2 ZCCHC14 KLHL3 MXD1 DNAJC16 RCOR1 MMP16 SLN FSTL4 ZNF396 TOPORS CBX7 NKTR JOSD1 ZBTB6 SLC4A7 NDN ERICH3 TNPO1 SNX27 ATAD2 ATP2A2 AJUBA CCNG2 ZSCAN25 S1PR1 HS3ST5 CNNM4 PCDHA11 ARL4A KPNA2 SRSF2 PHF14 RBMS1 GPD2 HTT PHF20L1 BMP2 YPEL2 KLF3 ZNF521 PLPPR5 KMT2A MIEF1 PCDHA9 RTF1 PAK5 LRP1 MYO1C AQP4 FHIP2A OTP KCMF1 CARF ZFYVE16 ACVR1C IPPK FBN2 TFAP2A CUX1 AGO1 EXOC5 ATXN7L3 PFKFB3 PHAF1 NAV2 SIX3 C2CD2 EIF4G2 PTPN3 TRIM36 IRF1 NFIB FAM117B MINAR1 TSHZ2 ADRB1 NTN1 NEUROD4 BNC2 GNAI3 MYO5B SYNE1 DCAF7 KPNA3 CHFR PTGR3 KMT2C RIMBP2 STYX C2orf68 ARL5B ARID4B PTGIS SLMAP CLASP1 ARHGAP26 ADAMTSL1 PRRG1 MIER1 PRKCA TENT5C ARK2C UBIAD1 EFNB3 ZMAT3 PPP2R2A RBL1 EPN2 FBXO28 FGD4 PITPNM2 EEA1 REPS2 ADAMTS15 DUSP8 APAF1 TEAD3 NCOA2 SCRT2 SPRED1 PDE4A CDK12 LGALSL EFNA5 EID1 ATG7 SAMD8 PPP1R21 GTF2H1 PKIA SLC24A4 RNF4 TMEM50B CACNA1C RUFY3 SV2B MYO1D DENND11 BAZ2B TNRC6B BMPR2 SEMA4B ELAVL2 CBX2 CCNJ CDC25A AAK1 SRGAP1 UBE2G2 PLCB1 NEURL1B ARL6IP5 C3orf70 TWF1 MORF4L2 SCAMP5 ZNF697 JMY GRIK3 XPO4 AXIN2 SLC1A2 ARHGEF12 HAS2 EFNB1 TTC39C ELK3 LPL TMEM33 TNPO3 RGL1 PHACTR2 MEX3A RERE TRPS1 PHF1 PWWP3B MAPK1IP1L ABL2 UBE2W RBM39 PAIP2 TXNIP DSC3 KANK1 REST SIKE1 PRKCE GATAD2A PDE3B TAOK1 ZNF362 TLE4 HAS3 AP2B1 VAMP4 NAB1 HIPK2 EPM2AIP1 BCAT1 TMED5 PLXNA1 TANC2 CNOT10 RAB6B FAM3C BDNF WDR1 PIP4K2B PHIP WNT1 PTBP1 STX17 RAB1A HSPA8 IL17RD TBC1D30 ELMOD2 SSH1 ELOA PRUNE2 ADAM12 ARHGEF2 ENAH ERG RBBP4 LRATD1 VASH2 BEND4 ONECUT2 MARCHF5 ARL1 HAPSTR1 RHOBTB1 UBE2J1 PBX3 TRIM44 SAMTOR PLAGL2 PSME3 TBC1D17 NPTX1 TMEM131L PAX6 COL4A3 WASL SP1 ASF1A EXPH5 CUL4B SMAD2 NSD2 NEK9 NR3C1 MTNAP1 RAPGEF2 PCGF3 VCPIP1 ATP2B2 PGM2L1 CCDC117 CHIC1 HSF5 HPS5 PYGO2 AGFG2 LSAMP DDX46 ARHGAP20 BBX ABTB3 BACE1 SPRY1 DENND10 CERS6 COPS2 CSNK1G1 ARHGAP30 AMER2 CAMK2G SALL1 FOXN3 DNAJC3 NPAS2 SINHCAF PPP6R2 HOXD13 SRSF12 WIPF1 GMNC FOXO1 FBXO41 CDON VANGL1 SP3 IGFBP5 MTURN ATXN7 MOSMO DPYSL2 ZDHHC3 PRICKLE2 PKN2 PDIK1L DCP2 SGTB UBE3A KMT5A SH3TC2 DNAJB1 SENP5 TMEM123 APBB2 ZRANB1 SLC71A2 OSBPL6 CD69 FAT3 TRAPPC10 XRN1 TANC1 SFMBT1 NCKAP5 UBFD1 MRE11 MCTS1 PTPN11 E2F1 CASP7 SUSD6 EYA3 SLC33A1 PHF19 SEMA5A USP46 TSHZ3 EIF4B TBX3 CHD5 RABIF NAP1L1 CDC7 VAPB GFPT1 MBNL2 ZFHX4 JPT1 SYNGAP1 LRP4 IKZF4 ITPRIPL2 NEDD4 SKP1 INTS6 AKAP13 PPARGC1B SYNCRIP MBD2 DENND5B IGF2BP1 DIPK2A ZBTB18 NMT1 M6PR RACGAP1 TENM1 CD109 MBNL3 DOK6 MGLL USP32 SLC9A2 DESI1 SLC16A6 MSMO1 PCDH17 OSTM1 SESN2 TMOD2 UBE2H MIA3 DCLK1 CMTM4 CAPRIN1 HLF SIK1 STAG2 SLC46A3 PAPOLB SLC39A10 GSK3B HOOK3 LRCH1 SFMBT2 CPT2 PCDHA6 PPP6R3 THSD4 DPP3 TMEM255A DSTYK POU6F1 POLR3G PFN2 PTHLH PPP3R1 DDX5 CCDC25 CDKN1B CDC37L1 YPEL1 LRP6 PCDHA12 NDFIP2 HMGA2 PAPOLG MIDEAS TAF4 DMXL1 USF3 FRAS1 ZNF236 IRS1 ANTXR2 MLXIP DCX PRPF40A ZSWIM6 FCHSD2 AGPAT4 MAPK6 DCBLD2 FURIN MID1 RHO ZBTB47 KIAA1671 DHX15 PLA2G6 RNF157 HIPK1 TCF7L1 PRDM12 IRGQ MAP3K9 CPEB2 ADGRL1 CYLD MSL1 SOCS7 TCF20 ERC1 AFF2 MYCN SPCS2 UBE2Z PTPDC1 BECN1 MIB1 USP42 NCEH1 CALM1 LPP USP2 USP6 ALCAM MBTPS2 SMPD3 HIF1A MRPS25 WWC2 PPARA JCAD POU2F1 TMTC3 PCDHAC1 SNAP25 XKR7 RARB ICMT TENM4 FMNL3 ACBD5 ZIC1 SCN2A AKTIP DGKG BTBD7 RB1 FAM199X EGR2 SEMA4G B4GALT6 FBXW7 OTULIN EFHD2 NCOA1 TRAPPC14 PALM2AKAP2 MARK4 CASP3 JADE1 PAQR3 SYNRG MCC EMP2 TPCN1 CFL2 SPRY4 ZNF512B LIN54 ITGA4 ARMC8 DEF8 CRIM1 NBEA RBM20 RAB12 CPLX2 MEST MEF2D PPIC ADGRA2 ADIPOR2 SPTSSA SENP6 TUB ERI1 ARID4A NACC2 BICD2 GOSR1 SHCBP1 CENPO NAV1 SELENOT MMP2 ARHGAP35 PPP1R9A MINK1 HS2ST1 RMND5A ENDOD1 RBMS3 MAPK1 JAK1 FEM1C PANX2 GJC1 TCF12 ZFHX3 LRRC8C ILDR2 CCNY ABHD5 IRF2BP2 SUFU SLC30A3 SHC3 LMO3 AHR EIF5A2 TSC22D3 FOXP1 HEG1 ZNRF3 CDADC1 NGDN LARP4B NDFIP1 SH3BGRL2 MKLN1 TXLNG CTDSPL CNTNAP2 ANKRD52 HEPACAM OGT KDM7A CDC73 COL1A1 GABBR2 COL5A2 ATP1B4 CHD7 NEUROD2 NEGR1 TIMM17A CCDC152 CREBZF RPS6KA2 RICTOR COL4A1 TADA2B ESRP2 RSKR VAPA NHSL3 FRMD4B SH3D19 RAP1B PLEKHA8 RUNX3 RAB33B CREB5 PGP PLP1 AGAP2 TNS3 PTGS1 CNOT2 PAIP2B NRP1 CCSER2 SLC16A14 DNAL1 HBP1 TBC1D7 AFF3 METTL8 PLXNA2 HDAC4 HECTD2 TIAM1 LHX6 MYO10 SPARC BAHCC1 DPF1 PDE10A MCMBP PLAG1 ANKH SLC43A1 THSD7A PLCXD3 NAALADL2 B3GALT2 SMAD4 ABHD2 VPS13C BAZ1A KLF12 PRKACB LRRC58 SPNS1 VLDLR ZNF652 FGD6 SLTM TMCC3 ABI2 FZD3 MACIR MPPED2 ESCO2 DEPDC1 GALNT13 SRPK2 ASAP1 ELAVL3 ADAM17 EIF4E3 BCL2L2 ZCCHC24 SLC20A2 HMCN1 INPP5A APPBP2 TBC1D9 PLEKHO2 AGPAT3 ETV5 HECA KHDC4 SERP1 LUZP1 ZNF518B KIAA1549 CCND1 DDHD1 NPAS3 RAB11FIP5 FREM2 SLC6A14 KIF3B MIER3 RAB14 REV3L MAPK4 CRY2 TRAF3 TP53INP1 AKAP11 NFIA KPNA4 ISL1 MAP2 NAA15 FOXJ3 UBE2R2 PGGT1B EIF4EBP2 STRN3 PAPPA RETREG3 LTBP1 SLC30A7 UCP3 YAF2 SPTY2D1 DNAAF9 CNGB3 RAP2C F3 SPART OSMR USP13 DUSP2 PNRC1 SCAF11 S100PBP PRRG4 SETD7 LGALS8 ABCG4 AKT2 PPM1E DNAJB12 PLEKHG1 DIO2 MON2 SBNO1 SLC35D1 ADAMTS19 CLIP4 MAP3K3 SLC4A4 MOCS1 PCDH19 C1orf21 MTMR2 AEBP2 OTULINL SULF1 IGF1 NOVA1 MECP2 PPARD RNF6 KLHL5 RNF141 LMO4
